Source: Rummagene, which extracts columns of genes from supplementary tables. Genes are given as human symbols even where the study used another organism, and not in the table's order.

Genes (9): EP300 HDAC3 HDAC6 KMT2A KDM2A KDM5A PRDX2 EZH2 EHMT1
Column: fcell-12-1394582.nxml-TABLE_2-Epigenetic_modifier

Paper: PMC11165363
